Paper: PMC11049832
Source: Rummagene, which extracts columns of genes from supplementary tables. Genes are given as human symbols even where the study used another organism, and not in the table's order.

Column: ijms-25-04214.nxml-Table_2-Gene
Genes (7): PTTG1, RFLNB, HECW2, ABTB3, HMMR, RASD1, INSR
